Source: Rummagene, which extracts columns of genes from supplementary tables. Genes are given as human symbols even where the study used another organism, and not in the table's order.

Genes (7): CEBPA DDX41 ETV6 GATA2 MECOM RUNX1 SRP72
Column: 41375_2024_2436_MOESM2_ESM.pdf-5-A; 41375_2024_2436_MOESM2_ESM.pdf-18-Supplemental_Table_S5

Genes (8): ANKRD26 CEBPA DDX41 ETV6 GATA2 MECOM RUNX1 SRP72
Column: 41375_2024_2436_MOESM2_ESM.pdf-6-B

Paper: PMC11794151
